Source: Rummagene, which extracts columns of genes from supplementary tables. Genes are given as human symbols even where the study used another organism, and not in the table's order.

Genes (158): ARID3A, ARNT, BCL3, BCOR, BHLHE40, BRCA1, BRD2, BRD3, BRD4, CBFB, CBX3, CBX8, CDK7, CDK9, CEBPB, CENPA, CREB1, CREB3, CREBBP, CTCF, CTCFL, DDX5, E2F1, E2F3, E2F4, E2F6, E2F8, EBF1, EED, EGLN2, EGR1, EHF, ELF1, ELF2, ELK1, ELK3, ELK4, EP300, ERG, ETS1, ETS2, ETV1, ETV7, EWSR1, FLI1, FOS, FOXA2, FOXD2, FOXP1, GABPA, GATA1, GATA2, GATA3, GMEB1, GTF2B, GTF2I, HCFC1, HDAC1, HDAC2, HEY1, HIF1A, HNF4A, HNF4G, HOXA1, IRF1, IRF4, JUND, KAT5, KDM4C, KDM5A, KDM5B, KLF4, KLF5, KLF9, LMNB1, MAX, MAZ, MBD2, MED1, MED12, MEF2A, MITF, MNT, MXI1, MYB, MYC, MYH11, NFYA, NFYB, NOTCH1, NR2C2, NR2F2, NR3C1, NRIP1, PHF8, PML, POLR2A, POU2F1, POU2F2, RAD21, RARA, RBBP5, RBL2, RBPJ, RCOR1, RELA, REST, RFX2, RFX5, RNF2, RUNX1, RUNX3, RXRA, SAP30, SIN3A, SIX5, SMAD1, SMC3, SOX17, SOX2, SP1, SP4, SPI1, SPIB, SRF, STAG1, STAT1, STAT2, STAT3, SUZ12, TAF1, TAF3, TAF7, TAL1, TBL1X, TBP, TCF12, TCF7L2, TEAD4, TFAP2C, TFAP4, TFDP1, THAP11, TP53, TRIM28, USF2, VDR, WDR5, YY1, ZBTB33, ZBTB7A, ZBTB7B, ZFP42, ZNF143, ZNF263, ZNF76, ZNF83, ZNF92
Column: 41598_2025_18114_MOESM1_ESM.csv--hTFtarget

Genes (119): ARID3A, ATF1, ATF2, ATF3, BACH1, BCL3, BCLAF1, BHLHE40, BRCA1, CBX3, CCNT2, CEBPB, CEBPD, CHD1, CHD2, CHD7, CREB1, CREBBP, CTCF, CTCFL, CUX1, E2F4, E2F6, EBF1, ELF1, ELK1, ELK4, EP300, ETS1, EZH2, FOS, FOSL2, FOXM1, FOXP2, GABPA, GATA1, GATA2, GATA3, GTF2B, GTF2F1, H2AZ1, HCFC1, HDAC1, HDAC2, HDAC6, HMGN3, HNF4A, HNF4G, IRF1, IRF4, JUND, KAT2A, KDM1A, KDM4A, KDM5A, KDM5B, MAFF, MAFK, MAX, MAZ, MTA3, MXI1, MYBL2, MYC, NELFE, NFATC1, NFE2, NFIC, NFYA, NFYB, NR2F2, PAX5, PBX3, PHF8, PML, POLR2A, POU2F2, POU5F1, RAD21, RBBP5, RCOR1, RELA, REST, RFX5, RUNX3, RXRA, SAP30, SIN3A, SIRT6, SIX5, SMARCC1, SMC3, SP1, SP4, SPI1, SRF, STAT1, STAT3, STAT5A, SUZ12, TAF1, TAF7, TAL1, TBL1XR1, TBP, TCF12, TCF3, TCF7L2, TEAD4, TRIM28, USF1, USF2, WRNIP1, YY1, ZBTB33, ZEB1, ZMIZ1, ZNF143, ZNF384
Column: 41598_2025_18114_MOESM1_ESM.csv--ENCODE

Genes (476): AFF1, AFF4, AGO1, AGO2, AHR, APC, AR, ARID2, ARID3A, ARID4B, ARNT, ASCL2, ASF1A, ASH2L, ATF1, ATF2, ATF3, ATF7, ATF7IP, BANP, BAP1, BCL11A, BCL3, BCL6, BHLHE40, BICRA, BMAL1, BMI1, BRCA1, BRD2, BRD3, BRD4, BRD9, BRPF3, CASZ1, CBFA2T3, CCND2, CDC73, CDK7, CDK8, CDK9, CDKN1B, CDX2, CEBPA, CEBPB, CEBPD, CEBPG, CENPA, CHD1, CHD2, CHD7, CHD8, CIITA, CLOCK, CNOT3, CPSF3, CREB1, CREB3L1, CREBBP, CREM, CRTC2, CTCF, CTCFL, CTNNB1, CXXC1, CXXC4, DCP1A, DDX21, DLX4, DMAP1, DNMT3B, DPF2, DYRK1A, E2F1, E2F4, E2F6, E2F8, E4F1, EBF1, EBF3, EED, EGR1, EHF, EHMT2, ELF1, ELF3, ELF4, ELK1, ELK3, ELK4, ELL2, EMSY, EN1, EP300, EP400, ERCC2, ERCC3, ERCC6, ERG, ESR1, ESRRA, ETS1, ETV1, ETV2, ETV4, ETV5, ETV6, ETV7, EZH2, FGFR1, FIP1L1, FLI1, FOS, FOXA1, FOXA2, FOXK2, FOXM1, FOXO1, FOXO3, FOXP1, FXR1, GABPA, GABPB1, GATA1, GATA2, GATA3, GATA4, GATA6, GATAD1, GATAD2A, GATAD2B, GLIS1, GMEB2, GRHL2, GRHL3, GTF2B, GTF2F1, GTF3C2, H2AZ1, HAND2, HBP1, HCFC1, HDAC1, HDAC2, HDAC3, HDAC6, HDGFL2, HEXIM1, HEY1, HIF1A, HIRA, HMBOX1, HMGXB4, HNF1B, HNF4A, HNRNPL, HNRNPLL, HOXA5, HOXA9, HOXB13, HOXB8, HOXC9, HSF1, ID3, IKZF1, IKZF3, IKZF5, INO80, INSR, INTS11, INTS13, IRF1, IRF2, IRF4, IRF5, ISL1, IVNS1ABP, JMJD6, JUN, JUNB, JUND, KAT2B, KAT7, KAT8, KDM1A, KDM2B, KDM4A, KDM4C, KDM5A, KDM5B, KDM5C, KDM6A, KDM6B, KLF1, KLF10, KLF11, KLF4, KLF5, KLF6, KLF9, KMT2A, KMT2B, KMT2C, L3MBTL2, LARP7, LDB1, LEO1, LHX9, LIN9, LMO1, LYL1, MAF, MAFB, MAFF, MAFK, MAPK14, MAX, MAZ, MBD3, MBD4, MBL2, MBTPS2, ME1, ME3, MECOM, MED12, MED26, MEIS1, MEIS2, MIER2, MIER3, MITF, MLXIP, MNT, MSC, MTA1, MXD3, MXD4, MXI1, MYB, MYBL2, MYC, MYCN, MYF5, MYOD1, MYOG, NANOG, NCAPH2, NCOA1, NCOR1, NELFA, NELFE, NEUROD1, NFAT5, NFATC1, NFE2, NFKB1, NFYA, NFYB, NFYC, NIPBL, NKX2-1, NKX3-1, NONO, NOTCH1, NR1H3, NR2C2, NR3C1, NRF1, NUP153, NUP98, OGG1, OLIG2, ONECUT2, ORC2, OTX2, OVOL2, PAX3, PAX5, PAX7, PBX4, PCBP1, PCF11, PDX1, PEX2, PGR, PHF20, PHF5A, PHF8, PHOX2B, PIAS1, PMEPA1, POU2AF1, POU2F1, POU2F2, POU5F1, PPARG, PRDM1, PRDM10, PRDM11, PRDM14, PRDM4, PRMT1, PRPF4, PTBP1, RAD21, RAG2, RARA, RBAK, RBBP4, RBBP5, RBFOX2, RBL2, RBM14, RBM22, RBM25, RBM39, RBPJ, RCOR1, REL, RELA, RELB, REST, RFX1, RFX2, RFX3, RFX5, RNF2, RNGTT, RUNX1, RUNX1T1, RUNX3, RXRA, SAFB, SAP130, SETD1A, SETD7, SETDB1, SETX, SIN3A, SIN3B, SIRT6, SIX5, SMAD1, SMAD2, SMAD3, SMAD4, SMAD5, SMARCA2, SMARCA4, SMARCA5, SMARCB1, SMARCC1, SMARCC2, SMC1A, SMC3, SNAI2, SOX17, SOX2, SOX4, SOX8, SOX9, SP1, SP140, SP2, SP5, SPDEF, SPI1, SRC, SREBF1, SREBF2, SRF, SRPK1, SRSF1, SRSF3, SRSF4, SRSF7, SS18, SSRP1, SSU72, STAG1, STAG2, STAT1, STAT2, STAT3, STAT5A, STAT5B, STAT6, SUMO2, SUPT5H, SUZ12, TAF1, TAF15, TAF3, TAF7, TAL1, TARDBP, TBL1XR1, TBP, TBX2, TBX21, TCF12, TCF3, TCF7L1, TCF7L2, TEAD1, TEAD3, TEAD4, TET2, TET3, TFAP2A, TFAP2C, TFAP4, TFDP1, TGIF2, THAP11, TLE3, TOP1, TP53, TP53BP1, TP63, TRIM22, TRIM24, TRIM28, TRPS1, U2AF1, U2AF2, USF1, USF2, USP7, VDR, WDR5, XBP1, XRCC4, XRCC5, YY1, YY2, ZBTB11, ZBTB16, ZBTB2, ZBTB33, ZBTB40, ZBTB48, ZBTB7A, ZBTB7B, ZC3H8, ZEB1, ZEB2, ZFP42, ZFP64, ZFX, ZHX1, ZHX2, ZIC2, ZMYND8, ZNF143, ZNF217, ZNF264, ZNF266, ZNF274, ZNF280D, ZNF3, ZNF341, ZNF35, ZNF350, ZNF394, ZNF395, ZNF467, ZNF563, ZNF574, ZNF580, ZNF75A, ZNF76, ZNF83, ZSCAN22, ZXDC
Column: 41598_2025_18114_MOESM1_ESM.csv--GTRD

Genes (535): ACTR5, ADNP, AFF1, AFF4, APC, AR, ARHGAP35, ARID1B, ARID2, ARID3A, ARID4A, ARID4B, ARID5B, ARNT, ASCL1, ASF1A, ASH2L, ASPSCR1, ASXL1, ASXL2, ASXL3, ATF1, ATF2, ATF3, ATF4, ATF7, BAHCC1, BANP, BAP1, BATF, BCL3, BCL6, BCOR, BCORL1, BHLHE40, BMI1, BRCA1, BRD2, BRD3, BRD4, BRD9, BRPF3, CBX3, CCND2, CCNT2, CDC5L, CDK7, CDK8, CDK9, CDKN1B, CEBPA, CEBPB, CEBPD, CEBPG, CHD1, CHD2, CHD8, CPSF2, CPSF3, CPSF4, CREB1, CREB3L1, CREBBP, CREM, CRTC2, CSTF2, CTCF, CTCFL, CTNNB1, CUL4A, CUX1, DACH1, DDIT3, DDX21, DEAF1, DIDO1, DLX5, DMAP1, DPF2, DYRK1A, DZIP1, E2F1, E2F4, E2F5, E2F6, E2F8, E4F1, EBF1, EBF3, EEA1, EGR1, ELF1, ELF2, ELF3, ELF4, ELK1, EMSY, EP300, EP400, ERG, ESR1, ETS1, ETV1, ETV3, ETV5, ETV6, EZH2, FANCD2, FLI1, FOS, FOSL2, FOXA1, FOXA2, FOXJ2, FOXK1, FOXK2, FOXL2, FOXM1, FOXO1, FOXP1, FOXP4, FXR1, FXR2, GABPA, GABPB1, GATA1, GATA2, GATA3, GATA4, GATAD1, GLIS1, GMEB1, GTF2B, GTF2E2, GTF2F1, HAND2, HCFC1, HDAC1, HDAC2, HDAC3, HIF1A, HIVEP1, HLF, HMBOX1, HMGN3, HMGXB3, HMGXB4, HNF1B, HNF4A, HNRNPLL, HOXA3, HOXA4, HOXA5, HOXA6, HOXA7, HOXB13, HOXC9, ID3, IKZF1, IKZF2, IKZF3, IKZF5, ILF3, ING2, ING5, INTS10, INTS12, INTS13, INTS6, IRF1, IRF2, IRF4, ISL1, ISL2, JADE3, JMJD1C, JRK, JUN, JUNB, JUND, KAT5, KAT6A, KAT6B, KAT7, KDM1A, KDM2A, KDM2B, KDM4A, KDM5A, KDM5B, KDM6A, KLF1, KLF11, KLF12, KLF16, KLF3, KLF4, KLF5, KLF7, KLF8, KMT2A, KMT2B, KMT2C, KMT2D, L3MBTL2, LCORL, LEO1, LIN54, LIN9, LYL1, MAFF, MAFK, MAX, MAZ, MBD5, MBD6, MEAF6, MED1, MED12, MED13, MED26, MEF2C, MEIS2, MEN1, MGA, MIER3, MITF, MIXL1, MLXIP, MNT, MNX1, MTA2, MTA3, MTOR, MXD1, MXD3, MXD4, MXI1, MYB, MYBBP1A, MYBL2, MYC, MYCN, MYF5, MYOD1, NABP2, NAIF1, NANOG, NBN, NCBP1, NCOR2, NELFA, NELFB, NELFCD, NELFE, NEUROD1, NFATC3, NFE2, NFIA, NFIB, NFIC, NFIL3, NFRKB, NFYA, NFYB, NFYC, NIPBL, NKRF, NONO, NOTCH1, NPM1, NR0B2, NR1H3, NR2C1, NR2C2, NR3C1, NRF1, NRL, OGT, OLIG2, ORC2, OTX2, OVOL1, OVOL3, PAF1, PAX5, PAX7, PAX8, PBRM1, PBX3, PBX4, PDX1, PGR, PHF2, PHF20, PHF21A, PHF8, PHOX2B, PITX3, PKNOX1, PLSCR1, PML, POGZ, POLR2C, POU2AF1, POU2F1, POU2F2, POU2F3, POU5F1, PPARG, PRAME, PRDM10, PRDM11, PRDM6, PRMT1, PROSER1, RAD21, RAG2, RARA, RBBP4, RBBP5, RBBP7, RBFOX2, RBM22, RBM25, RBPJ, RCOR1, RELA, REST, RFX1, RFX3, RFXAP, RNF2, RREB1, RUNX1, RUNX2, RUVBL2, RXRA, RXRB, SAP130, SAP30, SCRT2, SIN3A, SIN3B, SIX5, SKIL, SMAD1, SMAD2, SMAD3, SMAD5, SMARCA2, SMARCA4, SMARCB1, SMARCC1, SMC1A, SMC3, SOX10, SOX2, SOX5, SOX6, SP1, SP140L, SP2, SP3, SP4, SP5, SP7, SPEN, SPI1, SREBF2, SRF, SS18, SS18L1, STAG1, STAG2, STAT1, STAT2, STAT3, STAT5A, SUMO2, SUPT5H, SUZ12, TAF1, TAF3, TAF7, TAF9B, TAL1, TBL1XR1, TBP, TBPL1, TBX2, TBX21, TCF12, TCF25, TCF3, TCF4, TCF7, TCF7L2, TEAD1, TEAD3, TEAD4, TET2, TFAP2A, TFAP2B, TFAP2C, TFAP4, TFDP1, TFDP2, TFE3, TFEB, TGIF2, TGIF2LX, THAP11, THAP9, THRAP3, TLX1, TLX3, TOX2, TOX4, TP53, TP53BP1, TRAFD1, TRIM28, TRRAP, TSHZ2, TWIST1, UBP1, USF1, USF2, USP7, VCP, VDR, VEZF1, VSX2, WDR5, WDR77, XBP1, XRCC3, YAP1, YEATS4, YY1, YY2, ZBED1, ZBTB11, ZBTB12, ZBTB17, ZBTB25, ZBTB26, ZBTB33, ZBTB38, ZBTB40, ZBTB43, ZBTB7A, ZEB1, ZEB2, ZFP2, ZFP64, ZFP91, ZFX, ZFY, ZGPAT, ZHX2, ZKSCAN8, ZMAT3, ZNF124, ZNF143, ZNF189, ZNF197, ZNF205, ZNF219, ZNF221, ZNF232, ZNF264, ZNF282, ZNF296, ZNF316, ZNF317, ZNF333, ZNF335, ZNF33A, ZNF346, ZNF350, ZNF382, ZNF394, ZNF395, ZNF407, ZNF414, ZNF430, ZNF44, ZNF441, ZNF485, ZNF501, ZNF503, ZNF511, ZNF513, ZNF543, ZNF547, ZNF552, ZNF556, ZNF558, ZNF561, ZNF572, ZNF574, ZNF580, ZNF584, ZNF598, ZNF605, ZNF607, ZNF614, ZNF616, ZNF629, ZNF687, ZNF692, ZNF697, ZNF7, ZNF710, ZNF750, ZNF76, ZNF766, ZNF770, ZNF772, ZNF776, ZNF782, ZNF792, ZNF816, ZNF83, ZNF839, ZNF843, ZNF865, ZNF883, ZNF891, ZSCAN21, ZSCAN9, ZXDB, ZXDC
Column: 41598_2025_18114_MOESM1_ESM.csv--ChIP_Atlas

Genes (66): ARID3A, BCL3, BHLHE40, BRCA1, CEBPB, CREB1, CREBBP, CTCF, CTCFL, E2F4, E2F6, EBF1, ELF1, ELK1, EP300, ETS1, FOS, GABPA, GATA1, GATA2, GATA3, GTF2B, HCFC1, HDAC1, HDAC2, HNF4A, IRF1, IRF4, JUND, KDM5A, KDM5B, MAX, MAZ, MXI1, MYC, NFYA, NFYB, PHF8, POU2F2, RAD21, RBBP5, RCOR1, RELA, REST, RXRA, SIN3A, SIX5, SMC3, SP1, SPI1, SRF, STAT1, STAT3, SUZ12, TAF1, TAF7, TAL1, TBP, TCF12, TCF7L2, TEAD4, TRIM28, USF2, YY1, ZBTB33, ZNF143
Column: 41598_2025_18114_MOESM1_ESM.csv--intersection

Paper: PMC12480064
